Paper: PMC8617270
Source: Rummagene, which extracts columns of genes from supplementary tables. Genes are given as human symbols even where the study used another organism, and not in the table's order.

Column: 41467_2021_27108_MOESM7_ESM.xlsx-Suppl_Data_5-Supplementary_Data_5
Caption: Consistent with our evidence indicating activation of multiple inflammatory pathways in A32**5**  Dataset 5
Genes (380): ABCB4, ABL2, ACKR2, ACSL4, ACTN4, ADA, ADORA2A, ADORA3, AGO2, AGT, AIRE, ANGPT2, ANGPTL2, APC, APLN, APP, ARHGAP21, ASXL2, ATG16L1, B2M, BAHCC1, BCL6, BCR, BHLHE40, BMP7, BPIFA1, BRAF, BRCA1, BRD2, BTC, C5, C5AR1, C6, CAMP, CARD9, CARM1, CBL, CCL11, CCL19, CCL3, CCL5, CCN1, CCND1, CCR5, CD14, CD2, CD36, CD40, CD40LG, CDKN2A, CEBPB, CFLAR, CGAS, CHD1, CHRNA7, CITED2, CLEC4E, CNTF, COL18A1, COL5A1, COMMD3-BMI1, CORT, CRKL, CRTC2, CSF2, CX3CL1, CXCL10, CXCL2, CXCL3, DAXX, DCLK1, DGCR8, DLX5, DNASE2, DOCK8, DOT1L, DSCAML1, DUSP1, DUSP11, ECSIT, EDN1, EIF2AK2, EIF2AK3, EIF4E, ELAVL1, EPHB4, ESRP1, EWSR1, EZH2, F3, FBXO32, FBXO42, FCGR2A, FERMT1, FEV, FGF10, FGF7, FGFR1, FMO3, FN1, GABARAP, GABARAPL1, GABARAPL2, GADD45A, GHSR, GJA1, GLI1, GNAI3, GNRH1, GPX1, GRIN3A, GRN, HBB, HDAC7, HIC1, HIF1A, HIF3A, HLX, HMGB1, HMGB2, HMGXB4, HOXA3, HOXD3, HSPD1, IFI16, IFIH1, IFNA10, IFNA14, IFNA16, IFNA17, IFNA2, IFNA21, IFNA4, IFNA5, IFNA6, IFNA7, IFNA8, IFNAR1, IFNB1, IFNE, IFNG, IFNK, IFNL1, IFNL3, IFNL4, IFNW1, IKBIP, IKBKB, IKZF1, IL10RA, IL12A, IL12B, IL15, IL17A, IL17C, IL18, IL19, IL1A, IL1B, IL1RN, IL2, IL22, IL25, IL27, IL3, IL32, IL33, IL36A, IL36B, IL36R, IL37, IL4, IL4R, IL5, IL6, IL6R, IL7, INSIG1, IRAK4, IRF1, IRF2, IRF3, IRF5, IRF7, IRF9, IRGM, ITGA11, ITGA2, ITGB2, JAG2, JUN, JUNB, KAT6A, KDM3A, KLF6, KMT2A, KMT2D, LAMA5, LCK, LEF1, LEPR, LGALS8, LGR4, LIF, LIMS1, LLGL2, LRBA, LRP2, LRP5, LTA, MAFF, MAP2K1, MAP3K14, MAPK1, MAPK14, MAPK7, MAPK8, MAPK9, MAPKAPK2, MARCHF2, MAVS, MEIS1, MEOX2, MESP1, MESP2, MET, MEX3A, MFN2, MGAT1, MGLL, MLX, MRTFA, MRTFB, MYB, MYC, MYCN, MYD88, NAMPT, NANOG, NCAM1, NCF4, NCOA3, NCOA4, NEDD9, NEUROD1, NEUROG3, NF1, NFKB1, NFKBIZ, NFYA, NGLY1, NKX3-1, NLRP12, NLRX1, NONO, NOS3, NPPC, NR0B2, NR3C1, NR4A2, NRDE2, NREP, NRG1, NSUN6, NTRK2, OLR1, ORMDL3, OSM, P2RX4, P2RY14, P2RY6, PAEP, PARP9, PAX8, PGF, PHLPP1, PMP22, PNPT1, POLR2M, POU2AF1, PPARGC1A, PRDM16, PRKAR2B, PRKCA, PRKCD, PRKCE, PRL, PTGS2, PTPN3, PTPRJ, RAF1, RASSF5, RC3H1, RELA, RET, RETN, RGMB, RHOA, RIGI, RIPK3, RNASE1, RNASE2, RORC, RUNX1, RXFP2, S100A8, S100A9, SAFB, SAMSN1, SASH1, SAT1, SEL1L, SELPLG, SEMA7A, SERPINE2, SFTPA1, SGK1, SIRT1, SIRT3, SLC15A4, SMAD7, SOAT1, SOCS1, SOX11, SP110, SPP1, SREBF1, SREBF2, SSB, SST, STAP2, STAT1, STAT2, STING1, STK4, SUB1, SUPT20H, SYVN1, TAF7L, TAP1, TASL, TET1, TF, TGFB1, TGM2, THRB, TICAM1, TLR2, TLR3, TLR4, TLR5, TLR7, TLR8, TLR9, TLX3, TNF, TNFRSF11B, TNFRSF1A, TNFSF11, TNFSF12, TNFSF14, TNFSF15, TNK1, TP53, TRADD, TRAF3, TRAF6, TREM1, TREX1, TRIM24, TRPV4, TUG1, TYROBP, UBA1, UBR1, UBR2, UHRF2, YAP1, ZBP1, ZBTB10

Column: 41467_2021_27108_MOESM10_ESM.xlsx-Suppl_Data_8-Supplementary_Data_8
Caption: levels both in vivo and in vitro (FPKM > 10) (Fig. 7a, Supplementary Data **8**)  Dataset 8
Genes (44): CCL1, CCL11, CCL13, CCL14, CCL15, CCL16, CCL17, CCL18, CCL19, CCL2, CCL20, CCL21, CCL22, CCL23, CCL24, CCL25, CCL26, CCL27, CCL28, CCL3, CCL4, CCL5, CCL7, CCL8, CX3CL1, CXCL1, CXCL10, CXCL11, CXCL12, CXCL13, CXCL14, CXCL16, CXCL17, CXCL2, CXCL3, CXCL5, CXCL6, CXCL8, CXCL9, PF4, PF4V1, PPBP, XCL1, XCL2

Column: 41467_2021_27108_MOESM8_ESM.xlsx-Suppl_Data_6-Supplementary_Data_6
Caption: top differentially activated upstream regulator was TNF (z- score 8.0; p value of overlap 1.8**6**)  Dataset 6
Genes (339): ACTG1, ADA, ADM2, AGT, AIMP1, AIRE, ANGPT2, ANGPTL2, APOC1, ARHGAP21, ARHGAP5, ASAH1, ATF3, ATG16L1, BCL3, BCL6, BPIFA1, BRAF, BRD4, BSG, BTC, C5, C6, CA4, CALR, CARM1, CAT, CAV1, CCL11, CCL3, CCN1, CCN5, CCR5, CD14, CD24, CD28, CD36, CD40, CD40LG, CDC73, CDH1, CDK8, CDKN1A, CEBPB, CHD1, CHRNA7, CITED2, CKAP2L, CLEC4E, COL18A1, COL5A1, COMMD3-BMI1, COPS5, CR1L, CREBZF, CRX, CSF1, CSF2, CST5, CTNNB1, CXCL1, CXCL2, CYBA, DAB2IP, DAXX, DCLK1, DICER1, DNMT3A, DOCK8, E2F3, EBF1, ECSIT, EDN1, EFNA2, EFNB2, EGFR, EHF, EHMT1, EIF4E, EIF4G2, ELAVL1, ERG, ESR1, ESR2, ETS1, ETV1, ETV4, ETV5, F2R, FBN1, FBXO32, FBXO42, FCGR2A, FCGR2B, FDFT1, FGFR1, FGFR2, FMR1, FN1, FOS, FOSL1, FOXA1, FOXC2, FOXM1, FOXO3, FOXO4, FUS, GLI1, GLIS1, GMNN, GNA12, GNA13, GPBAR1, GPX1, GRB2, GRHL2, GSC, GUCY2D, H2AZ1, HAVCR1, HDAC5, HDAC7, HEY1, HGF, HMGB1, HMOX1, HNF4A, HNRNPU, HOXA10, HOXA5, HSF1, HSPD1, IFNAR1, IFNE, IFNG, IKBIP, IL18, IL1A, IL1B, IL2, IL25, IL36B, IL37, IL4R, ISLR, ITGA11, ITGA9, ITGB1, ITPR1, KAT6A, KDM3A, KDM3B, KDM5B, KDM6B, KLF3, KLF6, KMT2D, KRAS, KRT17, LAMTOR1, LARP1, LATS1, LATS2, LHX2, LIN9, LLGL2, LTA, LTBP4, MAOA, MAP3K14, MAPK14, MAPK7, MAPK9, MBP, MEOX2, MESP1, MESP2, MET, MIA, MKNK1, MLXIPL, MRTFA, MRTFB, MSR1, MTOR, MYBL2, MYC, MYCL, MYD88, MZF1, N4BP1, NAMPT, NET1, NEUROG1, NF1, NFKB1, NFYA, NOD1, NOSTRIN, NR0B1, NR5A1, NR5A2, NRG1, NSUN6, NUPR1, OLR1, OSCAR, OSM, OXT, OXTR, P2RX4, P2RY14, P2RY6, PADI2, PAEP, PBX3, PCGF2, PDCD4, PDPK1, PEBP1, PFKFB3, PGF, PIAS4, PKD1, PLA2R1, PLAUR, PNPLA2, POLR2M, POU5F1, PPARG, PPARGC1A, PRKAA1, PRKAA2, PTBP3, PTGER2, PTGS2, PTPRJ, QKI, RABL6, RAC1, RAC2, RAD21, RARA, RARG, RBL1, RBL2, RELA, RELB, RET, RETN, RGS1, RHOB, RIPK3, RLIM, ROR1, RORC, RTKN, RUNX3, S100A8, S100A9, SASH1, SAT1, SERPINH1, SET, SFTPA1, SGPL1, SIGIRR, SLC12A2, SLC30A7, SLC7A5, SLPI, SMAD1, SMAD2, SMAD7, SNAI1, SNAI2, SOX17, SOX7, SP110, SPDEF, SPP1, SREBF2, ST6GAL1, STAT5B, STEAP3, STK11, STK3, SUB1, SUCNR1, SYVN1, TAF4, TAF7L, TBK1, TBX2, TCF3, TCIM, TEAD1, TEAD2, TEAD3, TERT, TET1, TFAP2C, TFRC, TGFB1, TGFB3, TGFBR3, TGIF1, TLR4, TLR5, TLR7, TLR8, TMBIM6, TNF, TNFAIP3, TNFRSF25, TNFSF12, TNFSF13B, TNFSF14, TP73, TRADD, TRAF6, TREM1, TWIST1, TWIST2, TYROBP, UBD, UBQLN1, UCN2, UCP1, USF1, VCP, VIP, YAP1, YOD1, ZBTB16, ZEB1, ZEB2, ZFP36, ZNF382

Column: 41467_2021_27108_MOESM9_ESM.xlsx-Suppl_Data_7-Supplementary_Data_7
Caption: regulating innate immunity. Prominent categories included interferons (INFG, INFA, INFA2, INFL1), interferon regulatory factors (IRF**7**)  Dataset 7
Genes (139): ACTL6A, ADRB3, ANLN, AREG, BHLHE40, BID, BIN1, BRD2, BTRC, CASR, CBFA2T3, CBX3, CCR2, CDH11, CEBPA, CHUK, CITED2, CNTF, COMMD3-BMI1, CREB1, DGCR8, DIO3, DLX3, DOT1L, DSCAM, DSCAML1, DUSP5, EFNA5, EGF, EHF, EHMT1, EIF4EBP1, ELK1, EPHB4, ERBB2, EREG, EWSR1, FCGR2B, FGF2, FGF21, FGF8, FOXL2, GAPDH, GAS2L3, GAST, GLI1, GLI3, GNAS, GNRH1, GPER1, GPX8, GRHL2, HGF, HNRNPA2B1, HOXA3, HOXA5, HOXB3, IFNG, IKBKG, IL12A, IL17C, IL1RN, IL25, IL27RA, IL6, IL7, KLF2, KMT2D, LATS2, LEP, LILRA2, LMNA, MEF2A, MRTFA, MRTFB, MYCN, NCR2, NEUROG1, NFAT5, NFE2L2, NFKBIZ, NGFR, NMU, NOX1, NR1H3, NREP, NTRK1, NUPR1, OXSR1, PF4, PGR, PHB1, PIK3CA, PLA2G10, PLA2G2E, PLCG2, PLCL1, PPARA, PRDM16, PTHLH, RAF1, RARA, RARG, RARRES2, RICTOR, RSPO3, RUNX1, RUNX2, RXRA, S100A4, S100A7, SAA1, SCGB1A1, SDCBP, SFN, SFRP4, SHARPIN, SIRT3, SMAD3, SMAD4, SMARCA4, SOCS1, SPRY2, SRD5A1, ST8SIA1, STAT3, STING1, STK3, TGFA, TGFB1, TGFB1I1, TLR1, TNF, TRIM37, WNT3, WT1, ZBTB17, ZEB1, ZFPM2
